Gene lists read by software from the paper's tables and supplementary files (Rummagene). Names were converted to human gene symbols, whatever the organism studied; row order is not kept.

Genes (1036): SAC3D1 EBNA1BP2 MBNL2 ESR1 PMEPA1 DPY19L1 PGAM1 IFNLR1 ZC3H12B PLAG1 CENPM CORT SFXN2 CEBPA DNMT1 ATP12A RARA RUVBL2 NUSAP1 LZTS1 XRCC2 E2F7 TCF4 ATP1B3 SIRPB1 GSK3B CEP70 SGO2 AHR UCHL5 CD24 MSH2 GBP1 EDN1 FLACC1 PKD2L1 HERC6 RPL4 DHX8 NBEA PTGER4 PHF1 PRTFDC1 CCR1 CCP110 NCAPD2 FBXO5 SPC25 NTRK1 IFNB1 GFPT2 IKZF4 HVCN1 SAMD10 TUBA3E CDCA2 POLD2 DOCK3 DDX55 H2AC13 GTPBP4 AURKB CDKN2A PKP2 ZNF367 IER2 CCDC34 TSPYL2 HAUS8 CALCOCO1 SMC2 ITGA2 ZGRF1 NKD1 SOAT1 SYTL2 TRIP11 SPATA22 FEN1 CENPL JMY NDC80 GNAI3 MCM8 MCM4 E2F6 CXXC1 PKMYT1 PANX1 SREBF1 RBL1 SPMIP4 ITGAM E2F8 SATB1 SPON1 TOX2 TDG MAD2L2 H2BC9 KIF2C AUH H4C8 BZW2 PGR GNA11 KLF17 IL7 LMF1 UBXN11 MRPS28 MRPL58 MID2 TULP4 FREM2 CNN2 CD180 CASP7 TES MCM6 KLF16 SPIRE1 DUSP4 KNTC1 ITGA6 BCL2L15 SNRPN ATF6 PSMG1 DHX58 FANCA NTAN1 DDIT4 CHRNA6 PDCD5 BCORL1 KIF24 HPRT1 ATM OAS3 SLC25A5 NCR3LG1 ZNF358 HSPA13 B3GNT9 NCAPH TK1 PDCD10 RAD54B GPSM2 ZNF429 PRMT2IP LGALS1 STRIP2 KIF4A NHP2 CEP152 H2BC17 H2AC4 TRIAP1 CDKL5 AURKAIP1 ABHD5 NFIC FADD KIF1B IL4 NEIL3 GATA4 ROPN1L ACAT2 PRDM1 MACROH2A1 ODF2 GINS1 MAN1C1 DNASE2 APBA1 GLIPR2 PPP2R1B SPAG5 H4C2 PCNA PHLPP1 SUSD1 ETV3 IRF5 CDCA3 BNIP3L WNT3A RFC3 FANCD2 UCHL3 TPM4 TRPC1 HNRNPF ZNF267 SGO1 CLSTN1 ITGAV E2F1 RPLP1 ARHGEF5 TXNDC17 TRIP13 TRUB1 ERCC6L SWAP70 HJURP CSF1 RBX1 RNASEH2A ZC3H12D MSC NSD2 MMS22L RAD9A RFC5 E4F1 RRP1B CNOT7 FAM111B CUL4A WDR76 LPGAT1 MCAT MRNIP RAE1 TET2 CCNA2 P2RY4 NUF2 PPP3CB MED1 UBE2E2 GRAMD2B DACH1 UXT RBL2 CNR1 IFIH1 SHCBP1 CBX1 NDC1 PATZ1 ALYREF NCAPG2 ALG13 AP2S1 CLSPN MBD2 HSF2 EXO1 ERI2 CENPI KLRC3 FANCI IGF1 LGALS3BP CHST7 ATAD5 STIL UBE2Q2 CDC25C KNSTRN OARD1 CREM BMPR2 CATSPER3 GTSE1 RAB27B PMCH BORA ING3 ANXA4 SMS CYP1B1 ESYT1 NDN DNA2 SMAD7 CKAP2 H2BC3 MRPL18 IFI6 POLA2 NRIP1 SYK BUB1 ZBED6 LRRC31 GEN1 NFAT5 CLU IL31 TUBB4A PLK4 REM2 PDE6G MLXIP CD52 RCC1 SEC13 FUCA2 PPP2CB TXN ZWINT ULBP1 E2F4 KIF20B IDH2 HELLS KIF15 CDK2 KLF3 MAPK8 SLC39A7 PKD2 PDLIM1 SLC19A2 MAPK14 PRKDC SOS2 PWP1 BTG3 UHRF1 SAE1 TEX30 AFAP1 CIT CTSL CCR4 TESC IL21 RYK MOS SKA1 UBXN8 STRADB APOBEC3H TTN CCDC92 TPO KLHDC4 TTF2 NUDT15 RP2 TOPBP1 TRIM28 TNKS MND1 ATAD2 PIM2 KRAS SLITRK5 SUV39H2 ARHGAP18 MEF2D ARHGEF9 GPN3 PKD1L3 SESN2 LGALS3 SAMD3 TLR3 PXMP2 PSMA3 PTK2 MKI67 ZNF732 ZNF844 BSG FNBP1L ARHGAP11A ZER1 PTEN CASP3 HIVEP1 SLC26A11 MCM7 PTGER2 FOXD3 OR6C4 DTX3L CYP1A1 DUSP10 TNFSF18 PIMREG HSBP1 MAP3K5 TIPIN BTK H2AC8 CCPG1 VBP1 TNFAIP3 PIGL GBE1 NOP16 PCBP4 PHGDH CCT5 DEPDC1 HLA-DQB1 PRR4 CCNB1 RSAD2 MTHFD1 E2F5 S100A6 GINS2 ABCB7 CDCA7L CST7 PHF21A CCNE1 CD44 FANCG PTTG1 MEAK7 STK3 EVI5 FOXP3 AHCYL2 CCT8 MTFR2 TP73 DYNC2I2 IFNAR2 NUDT1 ADARB1 BAK1 BIRC5 LIN9 SOX11 IL6R RBBP8 FXN PRPF19 TGFB1 HERC5 NET1 GALNT3 POU5F1 CHAF1A SASS6 CCNK HROB TMEM200A ZFP1 POLR3H GADD45A SPP1 FOXP1 TRAF2 H2AC14 PRIM1 LAT ERCC6 FKBPL RNF144B PARD6A YME1L1 PPIL1 CEP55 CENPU CEP162 ATP1A3 IL24 ATP2B1 DLD KDM4C ELOVL6 RNASEL WDHD1 TOP2A PPAT RASGRP4 ADTRP NUP107 DLGAP5 NAP1L3 GPAT3 CNIH4 CENPQ JPT1 E2F3 SPDL1 CLCN5 VRK1 NFATC2 CEP126 APOBEC3B GADD45G EP300 CCNB2 HSF1 CTNNA1 HMBS NUP160 IRF4 MAP3K14 XAF1 BTBD8 TPX2 NCAPG ZC3H8 TFR2 CDK1 PBK HENMT1 CIP2A NOSIP DDX39A PRMT5 CD86 CAPN3 BRAF KIFC1 MMP25 PLK1 ESCO2 GFRA2 FOXRED2 HPSE MYBL1 H2AC15 BCL2L11 ID3 SEC24D TNFSF10 FXYD1 FAM117B CXCR1 CENPH NDUFB3 DHRS3 NEK2 CPT1A FER MCM10 TFRC CDC45 CDC20 AFF2 PPIH NOL10 KLF10 GINS3 CDCA8 HCAR2 ZNF546 CEBPD GNL2 UBASH3B H2BC26 TMEM106A GARRE1 AQP3 CKS1B SLC7A11 KIF23 WEE1 ADA POLD1 RUNX1 NRM SPC24 NLRP1 NOP56 PPP5C IRF7 OIP5 CINP ATXN1 H1-3 SRSF1 KIF18A RFC4 STOM SLC49A4 LCK LAMC1 BCL6 SUPT3H CKS2 APP H1-5 ULK1 ALPG TIMELESS ATG5 NUP205 CHEK2 TYMS UMPS ETS2 EP400 TRIB3 AOPEP BRCA1 E2F2 RAD51AP1 KCNH4 PFKFB3 CDCA5 SIPA1L3 NPM3 SPINT2 NTRK2 SNRPD1 BRCA2 VCL H2AC17 RABL2B DMC1 TOMM40L LIN54 EMC7 CYP2J2 ZC2HC1A IER3IP1 SNUPN IFNG TNFRSF8 NUP155 TFAP2C BAX VAMP4 SIAH3 FAM169A TNFSF13 CCNE2 NDUFAB1 SLC41A1 PAF1 SAV1 IGF1R PRPF4 GRK6 DDX60 MIS18A HEATR4 BRIP1 EEF1A2 TTK OGFRL1 ARHGEF1 H2AC16 TFDP1 KIF14 RRM2 TM6SF1 IFIT3 ORC1 ERBB3 AKTIP ACOT9 CENPA MORF4L1 CHAF1B HAUS1 ANKFY1 DNAJC9 CDKN1A TNF ACTB COL3A1 ATF3 DENND11 TFPT LONRF2 ZWILCH TACC3 CLEC4M BUD31 NR3C2 DRAM1 SKA2 SSRP1 SGSH CREBBP SGPP2 COTL1 CENPP GGH CSF2 MAGED2 FKBP1B IRAK1 GMPPB S100A4 BCL2 RYR1 MAP2K1 BFSP1 PXN IFIT5 XRCC4 NOX4 GPD1L MAP4K3 ANLN TTF1 IFNA4 CORO2A ZNF551 ATP1B1 TRADD SLC38A5 TAB1 TAF13 SLC27A2 CDCA4 IMPA2 CDC25A CBFB STAP2 TARS1 ZNF827 CDC23 PRR11 C3AR1 MRC2 CCND3 SKA3 PRC1 RAD51C IL10RA ADSL SLBP H3C8 DACT2 HDAC1 UBN2 TSHR H2AC7 ADAM9 LYAR ENDOD1 CBX7 CDT1 MRPL13 RFC2 ELK4 TOB1 CDK4 TIMM21 HIVEP3 ANP32E ANK3 MRTFB USP18 ORC6 CENPO ATP7B CHAC2 LCN2 METTL1 MYBL2 TPST1 PI4K2B DYNLL1 IRF2 LRIG2 ZFP36 KIF20A RRM1 CAPN2 HSPA14 HEXB NCAPD3 TRIB2 SPZ1 MT1B POLR2J CCT4 GINS4 GPR183 PRKACG SMARCB1 PLAA H3C2 GPBP1 BRD4 CRTAP SHH PCLAF SLC30A9 MCM2 MELK CHEK1 ZDHHC15 ANXA5 PRPS1 EGR2 RNASE6 FOXM1 TMEM154 LMLN NKAP COQ3 MYC CEACAM1 FN1 MRTO4 ALDH5A1 CTLA4 TNFRSF11A ELK1 IFI30 NUP85 CDC14A MED12 MYO1F FAR2 CATSPERE ACVR2B KDM6B ASF1B BUB1B RAPH1 ACTL6A NUPR1 MLKL KDM5B AFG3L2 EVA1C UBE2C TPMT GATA3 MAD2L1 NR3C1 IKBKB H2BC5 MEX3D TSHZ2 IFI44 IL2RA GUSB ATG7 EIF2AK2 TRPC4AP TIGIT SYVN1 CHIC2 UBR7 STMN1 HGF IL17RB MYB EPCAM MX1 TLR6 EME1 DTYMK DPY30 CD300A SRSF2 IFI44L DNAJC6 CENPE HAS1 BTLA CDKN3 SLC9A7 PDIA5 ARHGEF11 KIF11 SPIN3 HIPK2 RAD54L PNP UBALD1 TLX1 UTP18 NIPAL2 HMMR NFKB1 PAICS SELENOI TSR1 POLA1 MAP3K8 KLRD1 CHRM3 KMT2E ARID5A TICRR PSMD14 RELA POC1A ANKRD42 ZDHHC23 PTPN12 ASPM RUVBL1 RAD51 CENPX CENPN ITGA3 IRF1 RIDA POGLUT2 CDC6 DDX28 CRLF2 GPC3 NAPB CYP7B1 UBE2T OR2M4 LRP6 ATP6V1C1 PLCL1 ANXA1 CD200 RALB FAS DYRK1B ELAVL1 PPIA GNA15 SLC25A10 NF2 DSCC1 ZSCAN30 FGL2 KCTD6 SUV39H1 CDC7 INTS2 ATRNL1 FBXL20 UQCRH DEPDC1B AURKA ITGB1BP1 DBI TPRKB ZNF148 RAP1GAP2 CDKN1B NRN1 DARS2 WASHC1 RAF1 ABLIM1 ZBTB20 PLSCR1 KPNA2 RABGGTB RUMY1 AGPS DDX5 SNCG CENPW TAF5 TCF7L2 KNL1 CD8A TFCP2 RNF125 RTRAF H2AZ1 EIF3E MDM2 SS18L2 CBX3 CREBRF GYPE NUP133 AFF3 NFYB YAP1 IFI35 ZW10 SYTL3 SPI1 THAP2 MCM3 CDCA7 PSMC3 ST8SIA1 CAT CCDC150 NUP35 IGFLR1 CCNF GZMA KLHDC1 INCENP LRRC40 HLA-DQA1 PDCD1LG2 LDLRAD4 UGT3A2 BCAS4 LSM1 SLC12A7 JUN SLC16A6 HNF4A ESPL1 LRRC59 GMNN PIM1 POLDIP2 GFI1 ZNF853 AUNIP IL5 ZCCHC14 LMNB1 MYL3 GOLGA6L2 ASCL2 CD40LG NTAQ1 EGR1 MRGPRX1 H3C12 STAT2 MBNL3 PSAT1 FAM241A POLQ CKAP2L ADHFE1 ARID3B PARP9 HEATR3 ECT2 LAIR1 CYRIB RAB24
Column: 41467_2021_27087_MOESM11_ESM.xlsx-Sheet1-Supplementary_Data_8_RAD001_treatment_-_Transcriptome
Caption: opposite of the change in mRNA abundance. Source data are provided as Supplementary Data 1–**8**  Supplementary Data 8

Genes (1802): CSGALNACT1 TGFA SMURF1 CLIC3 BOP1 PCLAF FOXP3 GMNN FANCC CRTC1 SAMD4A NR4A3 DPP4 S100P MARCHF3 IARS2 E2F8 RGMB FBXO32 RBPMS RASGRP2 H2BC26 KIF14 KRT3 SH2D3C RETREG1 IL27RA BLM POC1A TTYH2 IFT43 FBXO34 TIMELESS ASPM RILPL1 RAD9A CD200 CTNNB1 CKS2 NLK CCNF CDCA7 KDM1A CHEK2 NAP1L2 ENPP6 ERG CD86 ATP8B4 TMEM201 ZNF439 IL32 DKK1 MCPH1 SRGAP2 LGALS3 POLR2A NOSIP COL6A3 DEPDC1 ENOSF1 TECR KLHL27 HSPB3 HMBS NACC1 GINS1 ITGB2 SYVN1 SCD NR4A2 H2AC16 NPFF TNFSF8 LRRC1 RIOX2 NRM SYCP2 EXOC2 DACH1 INPP5F CD109 NCAPG2 POLD1 FAM174B BMF CLCN3 IFNAR2 KIT TLCD3A KCNH4 KPNA1 ELK1 SND1 VSIG1 TNFSF14 SLC25A10 SH3RF1 ZNRF3 NCR2 IDS CRISPLD1 TET2 TNFSF13B S100B PFAS HTATIP2 STAT3 CDYL2 LGALS8 MAGED2 ST6GALNAC3 PTK2B CHEK1 ALDH18A1 TICRR SPP1 TRPC5 SGPL1 DHRS2 STAG3 MID2 ABLIM1 DDIAS TXNIP ST8SIA6 IRAK1 CATSPERB PAGE5 SMARCE1 SARDH DRC2 DIAPH3 TFDP2 ZNF134 FAH IFI16 PHGDH CENPX STARD9 PXN SPIRE1 PRDM8 SLC16A2 AJUBA PNMA1 SFXN2 ZCCHC18 S1PR2 MKI67 ZBTB20 RNF167 FAM216A MUC1 ERRFI1 PLCL1 PDCD1LG2 CXCR1 MAD2L1 TNFSF10 IFT22 DNMT1 LMNB1 BCAS3 CDC20 ADA2 BMP7 SEC14L2 CDKL5 PDLIM1 RALA HMOX1 NRN1 DUSP7 HLF KCTD11 FLI1 RUMY1 RBL2 FUCA1 PRKD3 MYO1D GSN PAEP SNAP25 SKA1 ZNF827 NME1 CTSW CDC45 GSKIP TRAF3 DTL YME1L1 IL23A VNN2 TBX2 CDC14A METTL1 SNRNP25 ICMT F2RL1 HIC1 UXS1 TCEAL4 MXI1 KIF18B DGAT2L6 PTEN CDCA8 CHST10 FLT3LG KLHL29 HMGB1 ADSL ITGAM SNX21 ANXA2 VWA7 TTF2 IGFBP4 SLC39A14 RIPOR2 SKIL WBP1L NFKBIA SPC25 HIPK3 FANCA TSC22D3 RRAGA IFT20 BASP1 E2F6 SMIM14 ENOX1 EXTL2 ATP11C PDLIM2 ZC2HC1A SLC49A4 KLF7 ITGB3 PYCARD DSG2 PTCHD1 AOAH ATP23 RNF141 JAK2 TTLL12 CTSL KNTC1 CD8B AFAP1 AIMP2 DNMT3L CAMK2D CD79A PTPN22 MAF HOOK1 RPL39L NFKB2 NFATC2IP NUDT11 SPDEF ICA1 MNMIP1 UBE2T RGS1 CHDH GTSE1 EHD3 IFI30 ALDH5A1 CCL5 FAS RASSF2 HBEGF SLC16A13 H2AC8 ANPEP GCA TIAM2 MCM4 FANCG MXD1 SMARCA2 FHL3 C1GALT1 CCDC167 PTCH1 ZNF740 FBLN7 ITGA3 BMERB1 ATP12A ZFYVE9 PLD2 E2F3 MCF2L2 CRLF2 CREB3L2 SLC22A17 ZNF615 UCHL5 PRG2 RECQL SIRPB1 IRF5 TMEM116 MYORG MAN1C1 DGKD FMNL3 APBB1 ADA PRMT2IP SREBF1 TRAIP PPP1R3F THY1 MCM10 FGF2 RASGEF1B SELENOI TRPC3 HLA-DOA NUDT12 TRIM47 MAP3K14 CHUK BEX2 SNCA RNF157 IRS2 GALT CTTN ISCU ZBED8 TM6SF1 DACT1 CSNK2A1 PITHD1 JAK3 STUB1 NR1D2 CEP152 MCF2 LPAR5 BTG1 SMPD2 TTN LRIG1 AREG APBA1 CYLD GPR52 BCL2L12 IL4 CASK CXCL12 KLHDC2 BEX4 CDKN2A ELF4 EMP3 HSPB6 TMIGD2 SRSF1 GALK2 SCCPDH AFF3 CUL7 CTSB ZDHHC1 RUVBL2 MAMLD1 FURIN NIPAL4 IDE RFC4 H4C1 USP49 KIF20B KIF2C TNFRSF9 NFKBIE UBL3 ACOX1 ANKRD26 ADAM17 RPS6KA2 RARA ADRA1D RNASEH2A TWIST1 CENPU AURKA PIEZO1 MAP3K8 YDJC CD40LG IRF1 FRAT1 PAK2 GPD1 PTHLH MND1 AGPAT4 RALGAPA2 AQP3 TNFSF4 ZNF671 GNPDA1 SUSD3 CD320 CENPK PKIA IRF4 PKD1L3 TBC1D8 UBASH3B IKZF3 MAP9 DIPK1A EGR2 PPIF SPAG5 LSR ERCC4 CYP1A1 SASS6 ESYT1 CD81 MEX3C ITGAX PINK1 NELL2 MAPK8IP1 TIGD2 TSPAN18 HAUS8 UST IL1RN STK11 BPGM MAP3K5 FAM53B ARHGEF11 PLSCR3 CYP1B1 SLC25A5 CCDC34 CDK8 SLC38A5 ATG14 CHST3 FZD3 RGS14 TRRAP CD44 CAVIN3 PRKCZ EME1 EML3 NCAPH TGFB3 TRIM22 SERINC1 NKD1 SLC16A6 RAB27B SOCS5 KCNMB4 BAK1 RPS5 DNAAF5 L2HGDH SATB1 FNBP1L CDC7 TCN2 SFRP5 ICAM4 RPL21 LRRN3 GATA2 IMPA2 TRAK2 PKMYT1 LRRC8C PFKFB3 MYC ARIH2 PRL PABPC1 SYTL2 HMGA1 ACSM3 SPCS2 TMPO GABPB1 THEMIS CCL3 SLC9A6 GATA3 GPR63 UBE2C PLSCR1 CHAF1B ITGAL CIP2A GLIPR2 LRRC8A CASP1 GINS4 CDH1 SRSF2 ORMDL3 CTLA4 IL7R SLC7A1 AFF2 HVCN1 GSDME CGRRF1 LRP6 RIDA THOC6 TMEM216 TIA1 NDUFA2 ZNF555 SMC4 DDX5 GNRH1 H2AC14 CCNE1 H2AX WDR5B MDC1 MPHOSPH9 FREM3 SMAD6 RGS2 S100A6 TPST1 TTC8 CD200R1 ZBTB32 NACA RALGPS1 TXLNB EEF2 MTFP1 RAD51AP1 ZXDB P2RX7 ITPR1 GALNT3 MMACHC PRICKLE1 NFATC3 ANP32E ADAM15 YIPF5 CENPO LMCD1 IL18R1 NUP210 NBEAL2 NTRK2 GABPB2 ZNF470 PFKFB2 RASGRP3 SLC35F3 ADAM8 STRADB FOXP1 DSCC1 ZNF175 LAMTOR5 INPP4A MCTP2 FBXW7 CD70 VASH1 AHCYL2 RWDD2A ENPP2 RCN2 RHOU STAP2 CFAP95 KIF23 HOMER2 CEP170B SLC38A10 ITGAE HID1 SYTL3 IL18 MICB RADX SAMHD1 MINK1 NLRP3 RGS16 SLC2A4 SPON1 RBMX EZH2 RB1CC1 CALHM2 BBS2 EOMES CCR4 MAK16 SLCO5A1 RGCC GCNT1 GIMAP8 CAD TDRKH KLRF1 KIF4B AHCY LY86 IFNGR1 LGALS1 SMAD7 GSE1 TFDP1 CYTH3 RECQL4 ZC3HAV1L PHF6 FAM171A1 SLCO4A1 JUN BARD1 PTGIS GRAP ZDHHC12 MAPK3 APH1B DCXR EEIG2 STAT5A PHF21A APOBEC3H FAM229B ZNF223 TNFRSF11A ZNF624 PAFAH1B3 TC2N FXN HNRNPA1 SLC25A36 SLC12A7 SCML1 NIPAL2 LATS2 CSNK1G3 SMAD3 ERCC6L ACTL6A SPINT2 CENPN MMP28 ZNF768 ZNF607 TBL1X GPA33 SSH1 KDSR RYR1 CD2 GINS3 STK40 AGRN PIR MRC2 PLAU C2orf81 OIP5 ANKRD42 PPIH NCOA3 ERO1B PLK2 MYO7A SMPDL3B TGFB1 PLAUR BRIP1 METTL13 PRKN GBP1 RBM11 DBF4B MAML2 LHFPL6 TP53BP2 EVA1C PRKCI MTA1 CCL1 ARHGAP45 SERINC5 CLEC2B TPM4 NDFIP2 MYO6 PSAT1 PTGER2 COLGALT1 TRPV2 ABCA13 SPAG1 TIGIT SSBP4 NFYB SPHK1 FGFR1 PSMB10 PNP PARPBP UHRF1 KLHL25 CDCA5 FKBP11 ZDHHC15 RNF144A CDC25C RAPH1 FES SLC7A11 MTSS1 ETV6 TTK CTSF TGFB1I1 IRF7 RNF130 CLDN1 PRIM2 MEST H1-3 KHDRBS3 DPH3 WRAP53 POLD2 SVIL DSN1 MFGE8 CD69 GPAT3 SPATA6 ETS2 TAL1 DIXDC1 IKZF4 HIF1A LTB4R ARSG ARMC6 ELAPOR2 DENND11 VDR RGS6 HMMR IL13 IL12RB1 GIMAP7 PTGER4 SYK TRAM2 PRF1 E2F1 PDE4A CHGB TMEM164 SLC12A9 PLEKHA6 CDK4 TMOD2 TMEM71 PIK3R5 HABP4 MAP3K20 PAK1 PCYOX1 HSPA5 DAZ2 PCSK6 RASA3 SESN2 DENND2C PTGDR2 IGF2 PIK3R6 LIME1 PPP5C CORO2A ST6GALNAC1 ZBED2 CHD3 DBF4 ZBTB18 RETN AURKB IL2RB ALDH2 FLCN ZDHHC2 OCRL CBLN3 NQO2 NUSAP1 PCM1 IFNG DUS1L MRPL12 DAZL YPEL2 ESPL1 GPC1 THNSL2 TUFT1 CNN2 TMC6 DNAJC28 SPN SPDL1 ACKR1 TNF UXT SENP7 ARHGAP11A VSIR CCDC126 IQGAP3 DHRS3 TRPC1 PTPRJ ULBP1 GNA15 LCN2 PTPRK FAM169A CLIP4 KDM6B ACACB PJA1 KCNA3 MAGI3 MCM3 NLRP1 EBP CNR1 SLC25A13 NQO1 NCOR2 ATXN1 CYP2U1 SUSD1 RASGRP4 PAICS SRSF7 IL2RA ZNF436 MINPP1 PLEKHA3 CDK2 TGFB2 SGO1 MEOX1 MASTL MEF2C IL6R PCNX2 HFE DPAGT1 CHST15 HROB GRK6 HRG TROAP CD5 CST7 ZBTB16 KRT33B MOG SPTBN1 ZNF585A KDM4C SLX4 GNG12 IFITM3 MNT SPRED1 H2AC4 CIRBP CETN2 HPR SDC4 PPOX CD24 CKAP2L CBX3 ITGB4 ZGRF1 NRIP1 SUMO4 KDM5B MYBL1 MMP2 UQCC2 SERTAD3 ZNF623 NET1 SLC16A14 CYP7B1 GLUL CDS1 IL22 HDAC11 OAS3 OSM SQSTM1 PPARG THOP1 EXO1 BATF FOXO1 RPS11 DUSP1 DERL3 FGF3 CENPW QPCT GARRE1 CCNA1 LOXL3 AMPD3 XPNPEP2 CAST ZKSCAN4 E2F5 BEX1 H3C8 MPHOSPH8 SLC7A5 CHRNA1 ABAT MEP1B CDKN1B TOB1 TSC22D1 HELLS H2BC9 NINL ROPN1L SPC24 ARHGAP20 C12orf75 SOCS2 ARHGAP15 FCER1G ELAC1 PCGF2 TNFRSF4 DOK2 SPINK2 GIT1 TLR5 S100A4 NIBAN2 MYO5B PKP2 CLN6 TP63 ZFAND5 RPL23A FLNB NETO2 SKA3 ZNF469 PDCD4 GFPT1 CBY1 LPCAT2 REV3L GPRIN3 HMGB2 PRDM1 WWOX DEPDC1B EPCAM TFRC APLP2 ACSL3 CBFB COL6A1 H2BC11 GATM CD300A CCNA2 CDKN2B JHY CHKA SOX1 XYLB MCM2 SAV1 NCAPH2 BBS9 N4BP1 TNFSF13 GIMAP4 VHL MYO1E PIK3AP1 HEMGN RNASE2 RAD54B CENPE RRAGC TMOD1 ASF1B GPR25 RBBP8 GALNT2 IL1R2 PDE7B KIF26B ORC6 KNL1 IVNS1ABP TGFBR2 CIT MYOD1 DNM3 CCDC141 MDM2 PDCD1 LMNB2 NSG1 STX8 ORC2 HCFC1 HLA-DQA1 DNAJC6 IL5 TKTL1 IGF1R LEPR AGPAT2 CBX7 DOCK3 SMAD2 TRIB2 LRRC59 IL1A TRADD PLEKHM3 H2BC3 SEPTIN10 TP73 LAYN SLC15A4 HIVEP3 SUN2 MPI FARP1 RNF144B CPQ HEATR6 CFAP263 C5AR1 KIF11 ARHGEF39 RIMKLB CALML4 YBX1 CDKN1A TMEM117 ICAM1 CD38 ANXA1 NBEA RLN2 TYROBP ARL2BP MYH9 CYFIP1 ICAM2 ZNF776 CASD1 RAB37 GRAMD2B NEUROG1 GYPE TREML2 NCKAP1 GLA CDKN2C CHAF1A TEX30 NPC2 PREX1 MARCHF2 TCERG1L BCL2 MYO1F UBE2E2 PDIA5 SLC43A1 PLEK2 CCDC28A ECT2 SNX18 AASS KIF5A ZNF483 POU2F2 SLC27A2 H2AC17 DUSP4 PLEKHG3 ZNF287 OLIG3 EPB41L4A ATAD3A PCNA MAPK9 KLHL24 C3AR1 INF2 MAFG GPR65 BORA LETM2 NIPSNAP3B OLFM2 COTL1 NUPR2 CD48 ARNT2 C16orf54 VAT1 PLOD1 LCK PLK1 NFATC1 MYB BRCA1 FCRL4 PPM1A PTK2 OCIAD2 TNFAIP3 H3C12 DDX39A WDR62 HMCN1 ARL4D ATAD2 LAPTM4B YIPF4 UBXN8 TMEM160 CCL2 ZNF559 AIP USP46 SNRNP70 LY6E KIF21B KLF8 USP27X PIM2 IGFBP2 PRKD1 ITGAV TXN SLC14A1 CSPG5 CAMSAP1 SEMA7A PMEPA1 LRRC8B PTPN14 ZNF154 RXRB FYN STAT1 DNAJC12 XDH SLC1A5 RORC OBP2B STXBP1 SDK1 STIL TXK ZBTB10 NEIL3 CENPM HS3ST3B1 SLC25A22 CA5B NR3C1 FCHO2 OBSCN RUNX3 MDM4 WAS KATNB1 TMEM185A ZNF25 LONRF2 SYP PRKCD DPM2 NDC80 ERBB3 PDE3B TOGARAM2 RYK FN1 GGH QPCTL AZIN2 MIMS2 HIVEP1 CRELD1 PAIP2B PKD2 NTRK3 POLE2 PBK KDM8 FER CDK1 KIFC1 IQGAP2 BZW2 KL NEK2 LRRFIP1 DTYMK EVI5 NOG XRCC2 CCDC138 GATA1 EBLN2 SLC35D2 ADTRP RGS10 USP44 PRRX1 RB1 CD300LD KIAA1671 IL9R SNRPA SIRT1 PRRT2 CDT1 ZNF853 LRP8 CCDC88A SWAP70 CYTL1 COL18A1 NOTCH1 ZNF844 ETV5 STAT6 EVA1B STARD4 SEC24D NUF2 MTFR2 THRA ZFP36 MICAL2 USP35 CIDEB NLRP12 TRIM44 GMPPA VWA5A ZFP36L1 NAP1L3 CCDC18 ACTA2 PAX8 HASPIN SH3BP5 DOK1 E2F2 PI4K2B ABCC4 FCRL3 NDC1 PRR3 LAT CDH5 CPM TAS2R60 C5 ERBB4 LYZ PIM1 KIF24 CCNB1 TACC3 CSF3R TWSG1 CDCA2 ZDHHC23 LMO4 NFATC2 MAP1A FOXRED2 KMT5B VIPR1 TULP4 GABARAPL2 IL1R1 MAP3K2 PPARA TOP2A IKBIP IL11RA PML ATF4 DNPH1 ALG3 DPY19L2 STAP1 OR3A1 RUNX1 RFC1 RFC3 UBXN11 SGPP2 CDC42BPB CCDC122 FANCD2 NEDD9 AUTS2 IPO4 PRR11 TGFBI DONSON ELOVL6 KLF3 CARM1 PRC1 MRTO4 SELPLG BACH2 NKIRAS1 EAPP TPT1 INAVA ARMCX1 IL3RA APH1A CENPP GJA1 GPR34 FLVCR2 NSD2 BCL2L1 ADD3 NEO1 ORC1 H1-1 IL19 KLHL42 HDAC2 CLU DMC1 TNKS FUCA2 GRAP2 S1PR4 PTGFRN TYMS GINS2 CCR1 GPSM2 LIG1 KLLN VTN YBX3 KCNC3 CD180 PGR GAB2 SLC2A1 FOXM1 NFKBIB CAMSAP2 TRIB3 GSTO1 SMAGP RRP1B TFR2 CSF1 KIF15 PITRM1 FRY KLHL2 SOX4 ACSL6 HKDC1 TMEM200A ARMCX2 RPL17 HRH4 NCAPD3 TRAF2 GJB6 AFDN ZSCAN18 TRO MIB1 CIITA TPP2 ANKRD31 RPS18 ZNF35 PARP1 LIF C1QTNF6 CD52 HLA-DRA MBNL3 TRAF6 CACNA1I TESC SIPA1L3 TRIM68 LDLRAD4 GPC3 FOXO3 CYB5A RSPH1 PPP2R5B RAB24 RALB MCOLN2 DNA2 CXCR4 SGCB RAB2B PDGFB SOCS1 GGT7 ZNF786 STRIP2 CHRNA6 ATXN3 RDH11 SHH ZNF518B ZCCHC14 ZNF367 VAV2 ANKRD50 BIRC5 ST3GAL1 PAX3 ABHD6 PRSS21 EP300 RNF125 IGF1 LGALSL EIF4G1 YAP1 NYNRIN QPRT DPY30 BRCA2 SKP2 ATP1B1 STARD5 NHERF1 ZNF616 CSF2 BMPR2 APOA1 YY2 NCALD SUSD6 CDCA7L DAPK1 CYC1 FAR2 ODF2L BANP PLAT KLF2 ITGA4 IL7 NKX2-3 FCMR TK1 ABCD2 BCL2L15 TBC1D16 E2F7 SLC35F6 THBS1 TRUB1 TLR7 DHRS7B FUT7 ARID5A ID4 EGR1 ZNF32 DGLUCY DBNDD2 ASIC1 CXCR5 CENPI CCL20 NKG7 ZNF333 ESCO2 EPB41L5 OSBPL3 ZNF211 RASA4 BCL3 RRM2B ITGA5 ABCA2 VCL MYBL2 POLE AHI1 IGSF9B RNASE6 HDAC1 RPTOR INSR CTH TRIM16 RC3H1 SLC9A7 PGM2L1 FDXR SERAC1 ROR1 ANKRD39 RCC1 EPHA4 PDGFRB CDK5 CACNA1C RAB19 ITGB3BP TP53 NUDT15 CD28 FZD1 SLC25A37 NRROS ITGA6 GSTA4 ITGB7 ID2 IL18RAP MMP25 TFAP4 CEP55 CEBPD ERN1 SBDS CDK2AP1 MRPS6 YPEL5 CDC25B ZNF709 CD101 NCAM1 LZTS1 ZNF284 MST1 PHB2 IRF2BP2 COL6A2 PGLYRP4 MOAP1 ELOVL2 ZNF280B CD79B H1-5 PUS7 LAIR1 RASSF1 CAPNS2 ESR1 GOPC IFNLR1 FAT1 ID3 GMPPB H4C2 EBI3 CENPQ SLC4A8 CD46 H3C13 SYDE2 ADAM9 HIF3A TXNDC16 DOCK8 MLLT3 ACVR1C IL6ST MCM8 ATRNL1 PIWIL4 ZMIZ1 MBD2 CEBPA GALM HPGD SLCO4C1 CCNE2 OGA AHR TMEM37 EXD2 SIGMAR1 SNRPN ARHGAP5 CLEC11A TSPAN33 ZDHHC14 ENG SPRY2 USP51 NPRL2 ANLN CCNK RAD51 IMPDH2 RAD54L GPR157 MBD1 ZFP90 TGFBR1 ENPP4 SFMBT2 SGO2 TFAP2A HAVCR2 GEN1 TNFRSF8 NCR3 BUB1 SETD7 LIPA GAS2 EXT1 KLF6 UBASH3A RASGEF1A ZFP28 CDC6 NREP ATP7B DHFR SLC20A2 IL23R CD59 CRYBG3 MCM7 TBX21 KIF18A PIK3IP1 CLIP3 CEBPB PROC MYO19 GZMA H6PD KCNQ5 SOCS3 BIN2 RBX1 ADD2 FMR1 PUDP ZNF554 JUND GPBP1 MAP3K21 RPL4 HAUS5 STARD3 SSTR3 SNX9 CRYL1 ZNF229 CCN5 BFSP1 EIF4E3 CD83 STX3 CLSPN NCAPG PPP2CB TRIP13 TBXA2R MAP4K3 ATAD5 CDCA3 CTTNBP2NL GLB1L2 POLI TMC8 ABL1 AGO4 CDKN3 FSD1 TIPARP SLC22A15 TGFBR3 NFE2L3 PRTFDC1 AMDHD2 IMPDH1 HACD4 SULT1B1 PRKCQ ABCB6 SIAH3 ARRB2 PDSS1 TOX2 RHBDF2 POLQ PDE6G ZNF181 RBL1 H2BC17 ACKR3 NEK9 TIGD6 GNA11 GPRASP1 LIMS1 NR1D1 CDC25A BCL6 APP CRIM1 CD80 CACHD1 POLA2 HJURP ERCC6 CEP126 NCLN SBK1 PPA1 RAP1GAP2 CENPF ILDR2 CXCR3 PPP1R13B ADGRG6 TSPAN32 CCDC112 SHMT2 ITGB1 UFD1 DNAAF9 ZNF578 MLST8 RAB9A PRR15 SAMD3 CD274
Column: 41467_2021_27087_MOESM10_ESM.xlsx-Sheet1-Supplementary_Data_7_RAD001_TGFbeta_treatment_-_Translatome
Caption: Supplementary Data 7

Paper: PMC8632918 (part 1 of 3)
